Gene lists read by software from the paper's tables and supplementary files (Rummagene). Names were converted to human gene symbols, whatever the organism studied; row order is not kept.

Genes (9): KIR2DL1, KIR3DL2, KIR2DL4, KIR2DL3, KIR2DS2, KIR2DS1, KIR2DL2, KLRG1, KIR3DL1
Column: main.nxml--Receptor

Paper: PMC8693432
